Paper: PMC9908867
Gene lists read by software from the paper's tables and supplementary files (Rummagene). Names were converted to human gene symbols, whatever the organism studied; row order is not kept.

Column: 41467_2023_36328_MOESM10_ESM.xlsx-Supplementary_Data_6-Supplementary_Data_6_The_ranking_score_for_ICI-mono_cohort_with_PD-L1_and_molecular_data_available_n_312; 41467_2023_36328_MOESM13_ESM.xlsx-Fig_6a-Variable
Caption: driving early progression and to avoid over-fitting on the MDACC-primary cohort (training cohort) (Fig. **6**)  Supplementary Data 6
Genes (29): NF1 CDK4 NOTCH1 CCND1 PDGFRA KIT ERBB2 FBXW7 ARID1A CCNE1 PTEN BRCA2 APC NTRK3 RB1 CDKN2A EGFR SMAD4 BRAF KRAS FGFR1 TP53 GNAS JAK2 STK11 MYC PIK3CA MET ATM

Column: 41467_2023_36328_MOESM6_ESM.xlsx-Supplementary_Data_2-Unnamed_7; 41467_2023_36328_MOESM13_ESM.xlsx-Fig_S4a-gene
Caption: identified 3584 patients aged 18 or older who were treated with ICIs between January **2**  Supplementary Data 2
Genes (68): AKT1 NTRK1 DDR2 VHL PIK3CA STK11 FGFR3 NOTCH2 KIT MTOR FBXW7 HRAS PDGFRA MLH1 MAPK3 IDH1 NF1 CDK6 JAK2 CCNE1 EGFR IDH2 CCND1 JAK3 NTRK3 SMAD4 ARID1A ROS1 GNAQ APC MYC ESR1 FGFR2 BRAF NRAS GNA11 ATM CTNNB1 MAPK1 GNAS KRAS MAP2K2 HNF1A NOTCH1 BRCA2 RB1 MET RAF1 ERBB2 TERT SMO ALK NFE2L2 AR MAP2K1 CCND2 TSC1 CDK4 FGFR1 BRCA1 EZH2 CDKN2A TP53 ARAF PTEN PTPN11 RAD51 RET

Column: 41467_2023_36328_MOESM7_ESM.xlsx-Supplementary_Data_3-Unnamed_7
Caption: We identified **3**  Supplementary Data 3
Genes (68): MET PTEN PIK3CA BRCA1 CCND2 STK11 EZH2 FBXW7 GNAQ ARAF RAD51 RET TSC1 PTPN11 NFE2L2 CDK6 NTRK3 CDK4 NTRK1 MTOR MYC EGFR RAF1 ROS1 BRAF CCND1 BRCA2 TP53 JAK3 NRAS MLH1 ERBB2 KRAS MAP2K1 NPM1 NF1 AR RB1 CCNE1 HRAS IDH1 VHL KIT CDKN2A SMO AKT1 HNF1A GNAS TERT MAPK1 ESR1 FGFR1 FGFR2 IDH2 DDR2 ATM FGFR3 JAK2 ARID1A NOTCH2 PDGFRA ALK NOTCH1 APC GNA11 MAP2K2 CTNNB1 SMAD4

Column: 41467_2023_36328_MOESM13_ESM.xlsx-Fig_4a-gene; 41467_2023_36328_MOESM13_ESM.xlsx-Fig_4d-gene; 41467_2023_36328_MOESM13_ESM.xlsx-Fig_S17a-gene
Genes (49): CCND2 NOTCH1 EGFR FGFR3 ATM MYC CDKN2A NFE2L2 BRCA1 RB1 PTPN11 PIK3CA CDK4 CTNNB1 KRAS SMAD4 RET IDH1 NTRK3 NF1 CCNE1 CDK6 MAP2K1 RAF1 MET BRCA2 ALK MTOR FGFR2 CCND1 PDGFRA KIT ERBB2 GNAS PTEN HNF1A FGFR1 APC FBXW7 ARID1A TP53 BRAF ARAF NRAS AR JAK2 STK11 TERT NTRK1

Column: 41467_2023_36328_MOESM13_ESM.xlsx-Fig_4b-gene; 41467_2023_36328_MOESM13_ESM.xlsx-Fig_4e-gene; 41467_2023_36328_MOESM13_ESM.xlsx-Fig_S17b-gene
Genes (41): MYC PTEN NRAS STK11 ERBB2 RAF1 NTRK3 CDK4 BRCA1 CCNE1 CDK6 MET CTNNB1 ARID1A BRAF NTRK1 CDKN2A GNAS KIT APC ARAF FGFR3 TERT CCND1 NF1 TP53 RET EGFR AR NOTCH1 PDGFRA MTOR BRCA2 SMAD4 RB1 DDR2 FGFR1 KRAS PIK3CA ATM JAK2

Column: 41467_2023_36328_MOESM13_ESM.xlsx-Fig_4c-Group
Genes (6): KRAS ATM ERBB2 CDK6 STK11 ARID1A

Column: 41467_2023_36328_MOESM13_ESM.xlsx-Fig_4f-Group
Genes (8): KRAS CCND1 MET CDK6 TP53 STK11 ERBB2 CDKN2A

Column: 41467_2023_36328_MOESM13_ESM.xlsx-Fig_5c-Gene
Genes (14): JAK2 ARID1A MET TP53 ATM CDK6 CDK4 BRAF STK11 CCNE1 KRAS CCND1 CDKN2A ERBB2

Column: 41467_2023_36328_MOESM13_ESM.xlsx-Fig_6d-Variable; 41467_2023_36328_MOESM11_ESM.xlsx-Supplementary_Data_7-Supplementary_Data_7_The_ranking_score_for_ICI-chemo_cohort_with_PD-L1_and_molecular_data_available_n_230
Caption: for each feature is listed in Supplementary Data 6 (ICI-mono cohort) and Supplementary Data **7**  Supplementary Data 7
Genes (27): CDKN2A MYC BRAF APC ATM NOTCH1 PIK3CA FGFR1 ERBB2 KIT CCND1 EGFR ARID1A RB1 SMAD4 STK11 CCNE1 TP53 CDK4 PDGFRA BRCA2 KRAS PTEN NTRK3 NF1 MET JAK2

Column: 41467_2023_36328_MOESM13_ESM.xlsx-Fig_S4b-gene
Genes (45): BRCA2 CDKN2A RET TERT NRAS CTNNB1 BRAF ATM AR MYC ARAF SMAD4 RAF1 NTRK3 PTEN EGFR KRAS TP53 DDR2 RB1 ERBB2 NF1 FGFR1 FGFR2 APC BRCA1 MAP2K1 STK11 PDGFRA JAK2 NTRK1 NFE2L2 GNAS FBXW7 PIK3CA MET CCNE1 CCND1 KIT ALK MTOR NOTCH1 CDK4 ARID1A CDK6

Column: 41467_2023_36328_MOESM13_ESM.xlsx-Fig_S4c-gene
Genes (7): STK11 CCND1 TP53 NF1 KRAS MET TERT

Column: 41467_2023_36328_MOESM8_ESM.xlsx-Supplementary_Data_4-Unnamed_2
Caption: We identified 358**4**  Supplementary Data 4
Genes (134): CREBBP NOTCH3 MDM4 ROS1 EMSY MET RBM10 FLCN FGFR1 MAP2K1 PRKAR1A CDKN2A IRF2 CCND3 HNF1A WT1 CASP8 FBXW7 PIK3CA FGF12 CCNE1 CDK4 LYN CCND1 CD70 CTNNB1 KDM6A BRCA1 LRP1B VEGFA KAT6A MED12 STK11 PRKCI GNAS PMS2 RICTOR PALB2 FGF3 AKT2 EGFR MTR BCOR FRS2 FH ASXL1 ATM SMARCA4 BCORL1 BRD4 FOXP1 GATA3 TSC1 RAF1 JAK2 GATA6 ALK FGF19 KEAP1 TERT AR PTPN11 ARFRP1 MYCN NF2 APC IKBKE AXL RIT1 PIK3CB INHBA SLIT2 MAP2K4 NTRK3 KIT NOTCH1 FAT1 PTPRO KRAS NRAS RAD21 EPHA3 CDK12 TP53 NFE2L2 PTEN VHL SOX2 MERTK EPHB1 NTRK1 RB1 AURKA SRC ESR1 AKT1 CCND2 NF1 MDM2 FGFR2 ERBB2 NFKBIA BRCA2 KEL MAGI2 CD274 SMAD4 KDR FLT4 FGF4 POT1 BRAF CHEK2 BAP1 CDK6 MTAP HGF ATR SF3B1 BARD1 PIK3C2B FAS TET2 BCL2L1 NKX2-1 IDH1 ARID1A CTCF DNMT3A PDGFRA MYC AKT3 FGF10 MTOR

Column: 41467_2023_36328_MOESM12_ESM.xlsx-Supplementary_Data_8-Supplementary_Data_8_Gene_panel_used_in_tissue_and_blood
Caption: Anderson Liquid biopsy panel (70 genes) or the Guardant360 panel (74 genes) (Supplementary Data **8**)  Supplementary Data 8
Genes (183): DNMT3A MYO18A MAP2K2 PPP2R1A FGF19 AXL CSNK2A1 PIK3CB FBXW7 SLX4 RAD51C RPS6KB1 FGF3 AR PAX5 ERCC2 RB1 RNF43 PTCH1 ERBB4 CCNE1 MYC ACVRL1 STAT3 HRAS RAD50 GATA3 MSH2 NPM1 PALB2 RET NF1 RHOA FANCD2 FOXL2 MDM2 CCND3 CDK12 BIRC3 PNP EGFR SMARCB1 SMO BRCA2 GAS6 PPARG PDGFRB ESR1 TOP1 ERBB2 RAF1 MPL CDH1 BRCA1 WT1 CCND1 IFITM3 TSC2 NBN IDH1 SPOP ERBB3 FGFR3 CREBBP APC PDGFRA GATA2 ATP11B CDK2 CDK6 NOTCH2 NRAS ROS1 NKX2-8 FLT3 CDKN2A EZH2 PTEN AKT2 ATR MET TERT IDH2 MRE11 MTOR FGFR2 MAPK3 DDR2 ARAF SMARCA4 SOX2 CDKN2B NTRK3 PDCD1LG2 MDM4 BTK CHEK2 NTRK2 IL6 PIK3CA GNAS GNA11 NOTCH1 MLH1 U2AF1 CD274 SETD2 ALK TP53 CSF1R PTPN11 BAP1 BCL9 RAD51D VHL PIK3R1 RAC1 AKT1 GNAQ KRAS PMS2 BIRC2 FANCI KNSTRN MCL1 NKX2-1 CTNNB1 ATRX JAK2 NF2 IGF1R TET2 KIT MYD88 HNF1A CD44 H3C2 CDKN1B RAD51B ARID1A JAK1 SRC ATM RICTOR FGFR4 MAP2K1 ABL1 XPO1 H3-3A FGFR1 STK11 CHEK1 DCUN1D1 POLE MYCN MAX BRAF MED12 CBL RHEB NFE2L2 FANCA CDK4 MSH6 SF3B1 RAD51 MAP2K4 CCND2 NOTCH3 IFITM1 MYCL AKT3 KDR NTRK1 ZNF217 RIT1 BCL2L1 JAK3 APEX1 SMAD4 MAPK1 MAGOH TSC1
